Paper: PMC8381897
Gene lists read by software from the paper's tables and supplementary files (Rummagene). Names were converted to human gene symbols, whatever the organism studied; row order is not kept.

Column: IANN_53_1966086.nxml--CRGAs
Caption: cycle, DNA repair, growth factor receptors (GFRs) and RAS/MAPK signalling pathways, respectively (Figure 3; **Table 3**)  The most prevalent genomic alterations in pathway analysisEarly recurrence TNBCs (N = 23)PI3K/mTORPTENPIK3CAPIK3C2BPIK3R1STK11Cell cycleRB1CCND1CCNE1CDK12CCND2CDK6CDKN2BCDKN2ADNA repairBRCA1RAD21BRCA2PALB2MSH1MLH1BRIP1BAP1GFRsERBB2FGFR1EGFRIGF1RFGFR2ROS1ERBB4KITRAS/MAPKKRASNF1
Genes (12): FGFR2, EGFR, STK11, ROS1, KRAS, BRCA1, NF1, ERBB2, PIK3CA, PTEN, PALB2, CCND1

Column: IANN_53_1966086.nxml--Pathway
Genes (30): STK11, BAP1, FGFR2, NF1, KIT, CDK6, BRCA2, BRCA1, ROS1, PIK3R1, PALB2, CCNE1, BRIP1, RAD21, PTEN, CCND1, CCND2, CDKN2A, CDKN2B, CDK12, ERBB4, PIK3CA, IGF1R, FGFR1, ERBB2, RB1, KRAS, PIK3C2B, MLH1, EGFR

Column: IANN_A_1966086_SM7865.docx-0-ABL1
Caption: Supplemental Material  Click here for additional data file
Genes (25): BARD1, APC, ARAF, AKT2, BCL2L2, ATM, BCL6, ACVR1B, BCL2, AR, ARID1A, ASXL1, AKT1, ATR, AKT3, BCL2L1, BCOR, ALK, BCORL1, BAP1, ATRX, AXL, AMER1, ALOX12B, AXIN1

Column: IANN_A_1966086_SM7865.docx-0-BRAF
Caption: Supplemental Material  Click here for additional data file
Genes (25): BRCA1, CD274, CD70, CCND1, BRD4, CALR, CDK6, CDH1, CBFB, BTG2, BTK, CARD11, BRIP1, EMSY, CD79B, CDK4, CCND2, CCND3, BRCA2, BTG1, CBL, CDK12, CDK8, CD79A, CDC73

Column: IANN_A_1966086_SM7865.docx-0-CDKN1A
Caption: Supplemental Material  Click here for additional data file
Genes (25): CUL3, CSF3R, DOT1L, DIS3, CEBPA, DDR2, CDKN2A, EGFR, CDKN2B, CDKN1B, CIC, DAXX, CTNNB1, CTNNA1, EP300, DDR1, CYP17A1, EED, CTCF, DNMT3A, CRKL, CDKN2C, CREBBP, CHEK1, CHEK2

Column: IANN_A_1966086_SM7865.docx-0-EPHA3
Caption: Supplemental Material  Click here for additional data file
Genes (25): FANCL, EPHB4, ERG, FANCA, FGFR2, ERCC4, FAS, ERBB3, FGFR3, FANCG, FGF6, ERRFI1, EZH2, FGF14, FGF12, FANCC, ERBB2, FGF4, FGFR1, EPHB1, ERBB4, FGF3, ESR1, FGF19, FGF23

Column: IANN_A_1966086_SM7865.docx-0-FGFR4
Caption: Supplemental Material  Click here for additional data file
Genes (25): GNAQ, GABRA6, FLT1, GNAS, IKBKE, ID3, IGF1R, GATA4, HRAS, FUBP1, GATA3, GNA11, FLT3, HNF1A, GATA6, FLCN, GRM3, IDH2, FOXL2, HDAC1, HGF, FH, GNA13, IDH1, HSD3B1

Column: IANN_A_1966086_SM7865.docx-0-IKZF1
Caption: Supplemental Material  Click here for additional data file
Genes (25): MAP2K1, KEL, JAK3, KEAP1, MAF, IRF4, IRF2, KDM5C, KLHL6, KRAS, MAP2K2, INPP4B, LYN, LTK, JAK2, KDR, MAP3K1, MAP2K4, MAPK1, IRS2, JUN, JAK1, KIT, MAP3K13, KDM5A

Column: IANN_A_1966086_SM7865.docx-0-MCL1
Caption: Supplemental Material  Click here for additional data file
Genes (25): MEF2B, MSH3, MYC, NFE2L2, MERTK, MDM4, MEN1, MYCL, MED12, MLH1, NF1, MKNK1, MDM2, MSH6, NF2, NBN, MSH2, MRE11, MYCN, MITF, MYD88, MST1R, MET, MUTYH, NFKBIA

Column: IANN_A_1966086_SM7865.docx-0-NKX2-1
Caption: Supplemental Material  Click here for additional data file
Genes (25): PIK3CA, NOTCH2, NT5C2, PIK3C2G, NTRK3, PDGFRB, PARP2, NRAS, PIK3R1, PAX5, PDK1, PIK3CB, NTRK2, NPM1, NOTCH1, PARP3, PIK3C2B, PRKN, P2RY8, NOTCH3, PIM1, PDCD1LG2, PDGFRA, NTRK1, PARP1

Column: IANN_A_1966086_SM7865.docx-0-PMS2
Caption: Supplemental Material  Click here for additional data file
Genes (25): REL, RAC1, RAD51D, PPP2R2A, PPP2R1A, RAD54L, QKI, RAD21, PRDM1, PTPRO, PRKAR1A, PRKCI, RET, PTEN, RAD52, RARA, POLE, RICTOR, RAD51, PPARG, RAF1, POLD1, RBM10, PTCH1, RB1

Column: IANN_A_1966086_SM7865.docx-0-RNF43
Caption: Supplemental Material  Click here for additional data file
Genes (25): SUFU, SGK1, SOCS1, SMO, SF3B1, STAT3, RPTOR, SMAD2, SETD2, SYK, SDHB, SMARCB1, SDHA, SPEN, SMARCA4, TEK, STAG2, ROS1, SRC, TBX3, SDHD, SNCAIP, SPOP, SDHC, STK11

Column: IANN_A_1966086_SM7865.docx-0-TET2
Caption: Supplemental Material  Click here for additional data file
Genes (13): U2AF1, TSC2, TNFAIP3, TGFBR2, NSD2, TIPARP, VEGFA, TYRO3, TP53, TSC1, XRCC2, WT1, XPO1
